Gene lists read by software from the paper's tables and supplementary files (Rummagene). Names were converted to human gene symbols, whatever the organism studied; row order is not kept.

Genes (12): MAPK14 HIF1A TNF FOS AKT1 MYC TP53 CCND1 RELA MAPK1 JUN ESR1
Column: medi-103-e39454.nxml-Table_2-Name

Paper: PMC11365665
